Paper: PMC10933033
Source: Rummagene, which extracts columns of genes from supplementary tables. Genes are given as human symbols even where the study used another organism, and not in the table's order.

Column: fimmu-15-1355012.nxml-Table_1-Adaptor_protein
Genes (11): CLIP1, DAB2, GPR108, IRF4, IRF7, NLRC5, SARM1, SKAP2, SOCS1, TOLLIP, TYROBP
